Paper: PMC11055696
Gene lists read by software from the paper's tables and supplementary files (Rummagene). Names were converted to human gene symbols, whatever the organism studied; row order is not kept.

Column: 441_2024_3876_MOESM1_ESM.docx-0-Unnamed_0; 441_2024_3876_MOESM1_ESM.docx-1-Gene
Genes (5): ATOH1 LMX1B NEUROD1 PAX6 ZIC2

Column: 441_2024_3876_MOESM1_ESM.docx-3-Gene
Genes (6): ACTA2 FOXA2 GATA4 PAX6 SOX1 TBXT
